Paper: PMC2908056
Gene lists read by software from the paper's tables and supplementary files (Rummagene). Names were converted to human gene symbols, whatever the organism studied; row order is not kept.

Column: 1755-8794-3-25.nxml--Unconditioned
Caption: PCA regression contain known Crohn's related genes. In the Jewish (J) dataset IL23R, PHOX2B, IL**1**  Top 10 ranking genes for each dataset using conditioned and unconditioned dataZNF282ZNF398MRPL48TMEM183AFLJ20366FOXD3EBAG9PHOX2BLOC441843TSC22D1CYLDSGCEPNOD2NAT2SCARNA5ZDHHC4C7orf26PPP2R5EFLJ35695DEFB121ZNF135DGKDADIGIRGMLOC441108ARNTPTPN2PSMD5
Genes (21): PHOX2B, CYLD, IL13, IL4, IRGM, MRPL48, SSH2, BRD7, C1orf141, NAT2, ZNF398, NOD2, IL23R, ZNF282, MAST3, DGKD, PTPN2, VPS4A, ZNF135, ARNT, ADIG

Column: 1755-8794-3-25.nxml--Conditioned
Genes (22): TSC22D1, INTS15, ZDHHC4, ADIG, PSMD5, MRPL48, ARNT, ZNF282, NOD2, ZNF135, ZNF398, PTPN2, CYLD, FOXD3, DEFB121, IRGM, EBAG9, PPP2R5E, DGKD, PHOX2B, NAT2, TMEM183A

Column: 1755-8794-3-25-S2.XLSX-IL-2_Genes_S3-gene
Caption: between only WTCCC and NJ. The pathways in common across all datasets are BioCarta's IL-**2**  Additional file 2Genes located in significant pathways across three datasets. The table lists the genes located in the two pathways 'IL-2' and 'IL-9' which were significant in each dataset evaluated. across dataset (WTCCC, Jewish, non-Jewish) and IL23R status (included, excluded, conditioned upon). An 'X' means the pathway had an FDR less than 0.01. Each gene is followed by the p-value obtained from PCA regression of disease status onto SNPs located within the gene  Click here for file
Genes (117): PIK3CG, SOCS2, IL12RB1, STAT3, OSMR, KRAS, JAK3, PIK3R2, BCL2, IL2RB, IL23R, PIK3R5, CRK, AKT2, EPOR, IFNLR1, CFLAR, JAK2, PIK3C3, TYK2, IL15RA, RAF1, NRAS, GHR, IFNGR2, CSF2RB, IL3RA, IL6R, SOS2, SOCS6, SHC2, JUN, CBL, PIK3CB, JAK1, HRAS, IL2RG, BRAF, STAT5A, LEPR, E2F3, ARAF, STAT6, PIK3C2G, FAS, SOCS4, PRLR, LIFR, SOCS3, MYC, CRKL, IL10RB, STAT1, SYK, CBLC, MAPK3, MRAS, GRB2, TFDP1, BAD, SHC4, CBLB, SOCS5, STAT2, SHC1, IL21R, IFNAR1, IFNAR2, BCL2L1, IRS2, SOCS1, RRAS, IL11RA, IL6ST, PTPN6, CSF3R, IL13RA1, MAPK1, PPIA, IL20RA, AKT1, IL5RA, CRLF2, CSF2RA, IL7R, STAT5B, IFNGR1, PIK3C2B, PIK3R1, RPS6KB1, MOS, MPL, NMI, FOS, PIK3CA, STAT4, AKT3, SOS1, PIK3CD, IL4R, IL2RA, PIK3C2A, CNTFR, IL12RB2, PIK3R3, IL10RA, RRAS2, IL13RA2, E2F1, FASLG, IRS1, SHC3, IRS4, IKZF3, IL22RA1, IL22RA2, IL9R

Column: 1755-8794-3-25-S2.XLSX-IL-9_genes_S4-gene
Genes (88): OSMR, STAT2, PIK3CA, IFNGR2, SOCS1, IL2RG, AKT3, STAT3, PIK3C2G, JAK3, CRLF2, STAT5A, SHC1, CSF2RB, IL9, IRS2, MAP2K2, IFNAR2, PIK3CD, TYK2, CNTFR, LIFR, VCP, JAK2, STAT5B, GRB2, IL12RB1, IL6ST, SHC3, AKT2, IL5RA, MAPK1, IL12RB2, IL6R, IL15RA, IL9R, SOCS5, IRS1, IFNLR1, IFNAR1, PIK3R2, PIK3C2A, IL10RA, SOCS2, PIK3R3, IL11RA, IL2RB, SOCS3, IL23R, IL13RA1, SHC2, STAT6, IFNGR1, PIK3C3, IL10RB, IL2RA, PRLR, IL4R, IRS4, PIK3R1, IL22RA1, PIK3CB, STAT4, PIK3C2B, IL13RA2, MPL, IL20RA, PTPN11, IL21R, IL3RA, PIK3R5, LEPR, GHR, SOCS6, MAP2K1, JAK1, PIK3CG, IL7R, STAT1, SOCS4, CSF3R, IL22RA2, SHC4, KAT5, AKT1, CSF2RA, EPOR, MAPK3
